Paper: PMC11343424
Source: Rummagene, which extracts columns of genes from supplementary tables. Genes are given as human symbols even where the study used another organism, and not in the table's order.

Column: pone.0307802.s007.pdf-0-Antibody
Genes (12): ACADM, ACADVL, ACSL1, CD36, GAPDH, GOT2, HADHA, INSR, IRS1, SLC27A1, SLC2A4, TBC1D4
